Paper: PMC4455768
Gene lists read by software from the paper's tables and supplementary files (Rummagene). Names were converted to human gene symbols, whatever the organism studied; row order is not kept.

Column: supp_g3.114.010868_010868SI.pdf-1-Gene_insertion; supp_g3.114.010868_TableS2.pdf-0-Gene_insertion
Caption: Supporting Information
Genes (7): EEFSEC, PSTK, RPL30, SECISBP2, SECISBP2L, SEPHS2, TRNAU1AP
